Source: Rummagene, which extracts columns of genes from supplementary tables. Genes are given as human symbols even where the study used another organism, and not in the table's order.

Genes (9): CCKAR, CHRNA7, CRP, FGG, IL10, PON1, PYY, SIRT1, SNAP25
Column: v1.xml-Table_2-Gene

Genes (7): APOE, CCKAR, CHRM2, FKBP5, GALP, PYY, TNF
Column: v1.xml-Table_3-Gene

Paper: PMC4163500
